Paper: PMC9068873
Source: Rummagene, which extracts columns of genes from supplementary tables. Genes are given as human symbols even where the study used another organism, and not in the table's order.

Column: DataSheet1.DOCX-1-m6A_genes
Caption: Click here for additional data file
Genes (19): ALKBH5, FMR1, FTO, HNRNPA2B1, IGFBP1, IGFBP2, IGFBP3, LRPPRC, METTL3, RBM15, RBM15B, VIRMA, WTAP, YTHDC1, YTHDC2, YTHDF1, YTHDF2, YTHDF3, ZC3H13

Column: DataSheet1.DOCX-2-From
Caption: Click here for additional data file
Genes (18): ALKBH5, FMR1, FTO, HNRNPA2B1, IGFBP1, IGFBP2, IGFBP3, LRPPRC, METTL3, RBM15, VIRMA, WTAP, YTHDC1, YTHDC2, YTHDF1, YTHDF2, YTHDF3, ZC3H13

Column: DataSheet1.DOCX-2-To
Caption: Click here for additional data file
Genes (18): ALKBH5, FMR1, HNRNPA2B1, IGFBP1, IGFBP2, IGFBP3, LRPPRC, METTL3, RBM15, RBM15B, VIRMA, WTAP, YTHDC1, YTHDC2, YTHDF1, YTHDF2, YTHDF3, ZC3H13
